Paper: PMC8494687
Gene lists read by software from the paper's tables and supplementary files (Rummagene). Names were converted to human gene symbols, whatever the organism studied; row order is not kept.

Column: 56_2020_Article_232.nxml--Gene_symbol
Caption: Quantitative real-time polymerase chain reaction (RT-qPCR) was performed according to MIQE guidelines [**1**]  RT-qPCR primer sequences for reference genes (TBP, PPIB) and target genesRT-qPCR-Primersequenzen der Referenzgene (TBP, PPIB) und der ZielgeneTBPPPIBALPCOL1A2COX‑2FN1IL‑6MMP8P4HA1OPGRANKLVEGFA
Genes (9): TNFRSF11B VEGFA TBP MMP8 TNFSF11 FN1 P4HA1 PPIB COL1A2
